Paper: PMC6476954
Gene lists read by software from the paper's tables and supplementary files (Rummagene). Names were converted to human gene symbols, whatever the organism studied; row order is not kept.

Column: Data_Sheet_2.xlsx-sheet-Unnamed_26
Caption: in the promoter regions to determine correlations between DNA methylation levels and gene expression (**Supplementary Data Sheet S1**)  Click here for additional data file
Genes (2464): UBE2O, PRPF38A, CACNB1, PIGV, CDK1, PRDM16, DAD1, NUSAP1, DOK4, FBXL4, HERPUD2, CCDC102A, RASA2, RBFOX3, ALX3, TMEM258, DLX1, ING1, MAVS, SLC25A22, ZFAND2A, EIF1, FUCA2, BACE1, GRXCR2, LHX6, RIOK2, INTS1, TNRC6A, SYNPO2L, MOB1B, TRADD, FOXB2, LRRC40, TRPC5, RFC4, OPN3, C1GALT1, GPBP1, LAMA1, SBK1, TAF12, MXD4, GRIN3A, STX11, RPS3A, DND1, LHX3, MINDY2, XPO5, DUSP19, RSPH4A, TBX15, NSD1, CUX2, JUP, SHPK, AHCY, GLA, EIF6, KCNH5, GFRA2, DNAJC13, SSX2IP, LETM2, TMEM97, EZH2, MORC3, KCNH8, XPO6, GPRIN2, HRH2, KANSL1, SCARB2, RANBP9, SLC12A4, ELN, EXD3, GPR107, WIPI2, REEP5, OBSL1, FAM76B, HPSE, RBM34, AGPAT4, PRPF8, PHC2, ENPP6, PGM3, ABCA2, KIF2A, CHRDL2, NFRKB, TBP, SMARCA2, PRPF38B, LRRTM2, ZIC3, RARB, AMFR, GOLGA3, DNAJA4, CDK15, MED9, CENPH, REC114, GSTT1, GFI1, AASDH, ACSL4, SLC4A7, ACBD7, HTR1B, MFSD6, SCN4B, POC1A, LRAT, ERI3, CTDSPL2, STX18, SLC16A3, EPHA4, SEC14L5, LRRK1, MICU1, UBA3, MLNR, CIMAP2, UPP1, GFOD1, FGFR1, HAUS2, TRAPPC4, EPB41L5, ABCC1, NUDT19, CSNK2A2, SIX4, PABIR1, GPR63, KCTD5, IFT38, BRWD3, MCIDAS, DEK, RTEL1, CFAP210, ZNF395, HGS, SLC29A3, RPN1, SP4, GTPBP4, SREK1, NOTCH2, LRRIQ4, PANK3, CHM, PROSER1, HOXD9, LARP1, EIF2AK4, HS3ST5, PANX3, RNF215, GUCY1A1, TRMT5, PNPLA8, CDON, NUMA1, KIAA0040, LONRF1, CCL20, KRT9, CAND2, ZNF185, COQ10B, PYURF, DCLK1, ADRB3, PRELID1, LUC7L, NDUFB9, PPP1R7, WSCD1, FOXB1, CHCHD3, DYNC2I2, UBE2E1, URB2, TMEM62, EPC2, TARS1, UNC13B, RPL38, CSDE1, ACADSB, LMOD2, ARL4A, EDN2, PAPSS2, KLHDC3, HPCAL1, CTNNBL1, RAB27A, GTPBP1, AGFG1, PREP, LIPH, HSPA4L, KCNJ8, EDNRB, GRHL2, CBLN2, NAPB, GPR155, PRMT9, FAM13B, COMMD7, KAT2A, ITGB1BP2, SNX5, IFT122, SLC9A3, NSG1, PIGN, AASS, ITSN1, DNER, ZNF488, ESRP1, HNF1A, MAN2C1, GLYR1, KANSL1L, UHMK1, TUBB6, PBX3, MCCC1, ACP1, IPPK, WNK1, STEEP1, SLC16A10, VAT1L, RBM17, TNFAIP1, SLC9A7, GLYCTK, TADA2B, MRPL58, ACBD3, POLR3K, EPB41, KIF1A, JMJD6, ACSBG1, ECEL1, BMAL1, CSNK1G1, OGN, ANGPTL2, NUP50, SMARCB1, NCS1, MYO10, B3GAT1, GRM8, CHST14, MRPS35, COL4A2, ZRANB2, ORMDL3, MALSU1, CYB5R2, MCM4, BLTP1, PAPLN, CRACD, CNR2, KCNH4, PHLDB1, DNAJC15, MAL2, ANKH, BTBD9, RABGAP1, GABRA2, MOB3A, SPRY3, ZPBP2, ENTPD8, PPIP5K1, RASSF8, DDX42, SOX9, DENR, PCMT1, ARPC1B, ADARB1, ANKHD1, ARID2, GAS2L3, SRSF10, S1PR3, HOXD8, KIAA1217, SLU7, TAF5, SYT2, ZNF385B, SNX3, COL8A1, ATOX1, INTS11, STARD5, GPATCH3, PODXL, SSH1, CPS1, LRRC17, NAT10, SPIRE1, PTPN23, NDUFA2, LIMS1, CNP, XPO1, CRELD2, MAFA, YEATS2, DNAJC6, HTATIP2, FAM107A, HNRNPK, ARFGAP2, NFYA, KHDC4, NDNF, SKIC8, CPEB3, HRH1, SDK1, ATF2, MAP3K9, PPP1R13B, PTGFRN, FGF1, MOV10, GLCE, NMU, MARCKSL1, NFE2L2, OXNAD1, ERCC3, RMND5A, RAPGEF1, RO60, NKIRAS2, EIF4G3, DYNLT5, PARS2, HERC3, GID8, ADAP2, LANCL2, TTYH2, ZNF319, SKP1, DNAJC28, ARL10, CALHM5, NDUFS1, ALG2, ACSBG2, HHEX, PPM1G, WDR19, RPS6KA6, NMRAL1, ST3GAL6, LRRC49, CSNK1E, SH2D1B, NSMCE1, MTDH, DPY30, FBXW8, GCH1, ABR, TPGS1, TCEANC2, SLC35B1, PAPSS1, POLR2B, SCFD1, STARD4, RAB40C, HSPA8, COX11, YEATS4, PITX2, ERICH6, PLBD1, MEI1, RGS9BP, NUP85, TYW3, RPS6KB1, SPSB3, TKFC, UBE4B, MTA3, ITPKB, MLX, PTPRE, TOMM34, NUP153, FKBP15, MYD88, PXDNL, USF3, RFLNB, HPCAL4, CPT2, GCLC, TMEM198, STYXL1, CDC42BPA, ATG9A, CUL2, GPD1L, RNF114, TIMM8A, SNU13, PHLDA2, C1GALT1C1, IL16, LAMP1, CRB2, SERPIND1, EDF1, STAM2, TMEM161A, GPI, LMNB1, COMMD4, SFXN4, PFKL, RAD52, IDNK, STX12, TPX2, GGT7, ARHGAP18, MGRN1, MICOS10, CNOT10, OSBPL9, CENPM, ZBTB35, SHC3, NLE1, SLC47A1, PPP1R16B, ASF1A, CCNE2, IPO11, CHMP5, SLC2A10, CACNA1B, DUSP26, GNRHR, ZP4, HOXD12, IFT20, MOB2, PHETA1, GPR176, IRS4, RPS6KA2, HERPUD1, SNAPC1, CA6, ZDHHC5, DUSP5, HDX, DCAF10, AMY2A, SMTNL1, RAB24, CD14, CASS4, ARGLU1, PGC, C14orf39, SALL1, RETREG1, GLO1, ZNF281, SNRPA1, RARS1, ALDH1A3, BRICD5, NR0B2, TIA1, GSR, PCID2, KANK3, PIK3C2A, ACLY, PLEKHS1, RAD50, CCDC157, ATF6, RABL6, PNO1, HDHD3, RCSD1, XYLT2, SP5, NCAM2, VPS37B, STK17A, MSL2, MARF1, SSRP1, LRP2, SH3KBP1, COMTD1, WDR27, TRABD, NUDC, GBA2, SSR1, TUBA3E, PTPN6, TMOD3, RTF1, TIMM13, COL16A1, LPGAT1, CRLF1, HIRA, WDR53, TBC1D8, TSPAN6, TMEM117, DMRT2, PDCD5, LUC7L2, ENTPD3, LRSAM1, PRKRIP1, PDCD6, PARVB, ITPKA, SCUBE2, ENPP4, SELENOO, GALK2, PTPRU, SERPING1, APLF, TMEM60, MYO16, TMEM59L, PDE10A, TSN, CCNO, CSTPP1, EXOSC10, ABHD10, CRHR2, RNPEPL1, APBB3, SNX33, INHA, DRC7, DGKH, LCT, DLK1, TOMM20, EFNB2, SCAMP2, KLHL15, SLC20A2, CMC4, CSK, TRAIP, FOS, KIAA1671, SEC63, CENPP, TMEM41A, TDRD7, PIGK, ADGRD2, LRRC7, CSPG4, OPRM1, UFD1, PLS3, ACER2, SGO1, ULK2, PTDSS2, PLCG1, UQCRC2, TAS1R1, AKAP10, INPP5B, GNPTAB, YPEL4, FGD6, CCNH, IFT172, GRM7, CYP51A1, BAG4, JMJD1C, FAM107B, JHY, PLEKHF2, OGDH, LMTK1, PLXND1, OTOG, NUAK2, STK25, SIX2, RALGAPA2, PRR11, FDFT1, WDR20, C17orf58, DRG2, CHST13, ZFAND2B, ASPM, ADIPOR1, SCN2B, CEP85, ABAT, CDHR2, NEK9, CPSF4L, FAM13A, MESP2, TXNRD3, ZNF518A, MEIOC, CREG1, HNRNPA3, MAPK9, SLC2A13, AP5Z1, OSTF1, TOR1B, SRP68, RPL22L1, CAPN2, SH3PXD2B, SLC13A2, CCSER1, UBE2L6, LRRC3C, RPLP0, HCRT, DOCK1, FUNDC2, VPS53, SLC25A12, CDC37L1, MRPL44, MST1R, E2F1, CAP1, IFNLR1, MRRF, MRPL35, ACSL1, BECN1, TBC1D4, MNAT1, FIBIN, COL7A1, MCTP1, SLC10A4, CLCC1, DYNLRB1, ATG16L1, MBTD1, SOWAHC, WASF1, DHRS11, CPQ, CFAP52, PARP3, NIPAL3, GPR139, TGFBR3, BAG1, CCDC134, IP6K1, EIF2AK1, ADPGK, GDA, AIRIM, SLC33A1, SENP8, PNPLA7, MIER1, ZC2HC1C, ESAM, SLC30A2, SMCR8, KIF26A, CSTF3, CLSTN2, RBM18, SCD, CHD7, GPR156, LMX1B, SSTR4, ZFYVE28, ZNF385C, BUD31, PKIA, SASS6, FSD1L, LDB2, TOLLIP, CDC42BPB, YWHAB, RLBP1, EPCAM, LMCD1, NDUFB6, TFDP2, HM13, RNF122, KIAA2013, RPL7A, ATP6V1D, RTN4RL2, ADCY5, KDELR3, IMMT, ZBTB20, KCTD20, PLS1, ESS2, LRRC72, PHB2, PLXNA1, NEMP2, PLEKHA2, HSF5, SRSF7, MOK, TRIM37, IREB2, MB21D2, IFNAR2, ANP32E, RTN4IP1, KHDRBS2, SH3BP5, ST3GAL2, IFNGR2, FGF2, ANAPC5, ATRNL1, GALNTL6, CDV3, BTBD10, PDX1, HLCS, SUFU, FAM135A, KATNAL1, AKAP9, RPS25, MST1, DMRT1, KRT20, UNC45A, KIF21A, TMEM222, SGTA, ANGEL2, PPM1J, CLIP1, FLNB, GALNT2, DENND2B, TMEM184C, LCA5, ZNF143, HDAC2, IARS1, KLHL2, FARP2, RPL9, TRPC4AP, FGFR1OP2, RIMKLB, HEXA, ATP8A1, ZFPM2, URM1, ADGB, ERAP1, KLHDC2, TMEM114, PTK2, E2F5, ZNRF2, IL12RB1, DNAJC30, PAFAH1B2, CTNNA1, NPTX2, PLK1, RAB9B, EEF2, EPHA3, EIF2B2, KDR, RIPPLY1, TMEM108, SAR1B, IL6, ZDHHC18, VWC2, MMP11, ARV1, SBSPON, MMP23B, OLAH, GSKIP, KMT2E, ARIH1, MSX2, TMEM156, NOP16, TBX18, FBXL8, LRRN1, CWF19L2, ETV6, UPB1, PWWP2B, CDC123, ATG7, NOA1, PITRM1, OTP, FLT4, PIK3R1, POLR2C, SMDT1, UNC119B, SGCB, DENND2D, DNAI2, KDM2B, ZNF839, SIAH2, TINAGL1, PANK4, TUT4, MAPK8IP3, CREB5, DERL2, SLC35A1, PTDSS1, DTX2, BSDC1, SHCBP1, TPI1, POLDIP2, METTL8, GALK1, PUS3, SIVA1, FBXL13, CCNL1, EIF2A, ATP1B3, KAT2B, ELAPOR1, ACTN1, HYOU1, NOP14, RASGRF1, PPP1R21, USP49, STX19, VBP1, MAD2L2, VSIG1, SEC24C, NOAZFP, FBXL18, ANKIB1, TXLNA, MEGF10, BCL6, CCT2, POC5, NRCAM, BRAF, UBXN4, ORAI1, PDIA5, ALPK3, HNRNPH1, TMEM131L, MASTL, SPECC1, RBSN, COASY, PRKX, HIPK3, TM2D2, LHFPL5, EYA3, HAGH, VPS37C, SPCS2, RBP2, BRMS1L, MRPL28, MSRB3, N4BP2L2, PTBP1, FAM171A1, CTSV, RNASEH1, ALKBH2, NCOA4, P3H3, FHL2, EMC7, PDLIM5, TRAF7, PPM1E, LCMT1, STAU1, HOOK1, RRP1B, MECOM, STKLD1, CLTB, EDEM1, EIF2AK2, TRIM25, DRD4, ANKS4B, CCDC47, FZD1, CETN3, MRPS22, LPAR3, CALHM4, NLGN3, PRKG1, SLC25A3, AIFM2, CDH4, PLCE1, LYPD6B, GCN1, DAG1, PCCB, ACVR2A, MCM9, RABL2B, AK1, VSX2, ITGB4, FAM117A, RHOBTB1, LSG1, PPP1R2, MAP1LC3C, FUBP1, ATMIN, SMARCAL1, CORO7, BLOC1S2, COL21A1, GLG1, RCL1, FBXO2, LHX8, POLDIP3, TMEM184B, LTK, RBM47, TSEN2, KCNJ5, GDF5, ERH, LMF1, PTCD3, MTF1, MYCN, ZBTB41, EPHX4, WDR59, CLCN3, NLRC3, CAMKK2, ARL13B, GTF3C4, MLLT1, GLE1, CDC34, WDR5, ARID3B, DMC1, ARF6, ZMYND19, SLC31A1, HACD3, MPC2, EMP2, NOX4, TMEM240, BRD8, ABHD14A, PSPC1, ZNF654, TXNL4A, INTS8, KLHL30, MXI1, SIM2, CBLN1, RALGAPA1, GZMM, MEIG1, MYOC, GPATCH1, CKMT1A, SCARB1, DGUOK, SERINC1, TF, SLC66A2, COL13A1, PPFIBP2, DUSP10, STXBP4, BAIAP2L1, PRMT3, ITGB1, HEATR5B, PRPF6, SRPX2, MTCH1, CAMKV, IL4R, SETD7, UNG, EIF3I, TFB2M, SHOX, TRAPPC3L, PLEKHA8, SLC30A5, UTP18, ASB15, NUDCD2, PITPNM3, DIPK2A, RBM33, ROR1, MXRA7, NUCB2, KRT12, DCUN1D5, TESC, METTL22, ASPN, FAM199X, GUCD1, COQ5, GUK1, PAIP1, ZDHHC9, ASH2L, CALR3, SAMD15, ERCC4, RNF214, PIAS1, COP1, IGFBP7, ZAR1, COQ6, SF3A1, FOXRED1, RXYLT1, ARHGDIG, C1QTNF4, PIGU, NEDD4, SLA2, RNF130, ZNF777, MYO5A, BTC, BTNL2, NDUFB8, PTPA, MXRA5, SNW1, ARRDC2, MAP6, SESN3, CDHR4, OVOL2, ECHDC1, NAB1, SNX8, RAD51B, PITX1, C22orf23, GRIK3, EVX2, C8orf34, TSPAN18, LPXN, ADAMTS2, OCM, ESRRG, SEC14L1, DUSP22, SRPK1, VWA2, BAIAP2, TMEM69, PHOX2B, RNF144A, MATCAP2, VPS54, NELFA, GRIN2A, FECH, MRM3, NRARP, CPSF2, OSR2, FGFR4, TGIF2, NUDT1, SECISBP2L, NOL9, RNF186, TMEM178A, HMBOX1, NCKAP5, PROSER2, SNRNP48, NABP1, VPREB3, MNX1, CCNJL, UNC5B, SOCS3, TMEM132D, RASSF2, PSME3, VPS50, MNS1, ADRB1, PTGR2, WFDC2, DNAJC7, SEC11C, BUB3, SLC47A2, ARSI, AMBRA1, ZPR1, FIRRM, TFAP2A, CLDN4, IPO9, PPP6R3, DDHD2, DFFB, THAP5, CTNNB1, MYL1, XPNPEP2, MAST3, TRPC4, PDCD6IP, CSE1L, GPBP1L1, XPA, TOR1A, KLHL25, KIF1B, DDB1, CDC26, CAD, MTFR1, NIF3L1, TUBGCP3, CD320, VSIG10, KIAA0319, C20orf96, GOLM2, BAHD1, NOP58, TMEM47, QRFPR, ATPSCKMT, TDRD9, CNNM2, PNPLA4, TBX3, RPL31, NHLRC2, PLPBP, WASHC3, RP9, PEX26, AP2B1, PSMC3, DARS1, MRTFB, HEMK1, NTAQ1, FHL3, CRTAM, WDR91, COCH, NUP54, KBTBD3, DIPK1C, MAP3K6, PKN3, WASL, KCTD7, ADIPOR2, ZBTB48, KDM4A, SYN2, ENKUR, SOWAHA, POMK, IQSEC3, USP48, FLT1, TEX11, TMED3, NTN1, SLC1A1, IRS1, ANKFY1, MSANTD4, PDK1, RBM26, SALL4, DPM2, ZIC1, ADRA1D, DAGLB, TIMCC, USP30, CIT, ZBTB24, CFTR, CTSO, CPNE8, DPP7, BANP, PGM2L1, RNF207, SBNO2, TOM1L1, SLC12A2, TMEM87A, SLC6A1, TUT7, MIMS1, ELF2, GPR119, TECPR1, HYKK, TYW2, AGBL5, TPP1, CAMSAP2, UMAD1, GPN3, CUL1, MTHFD2, PPP2R5E, TECR, GRHL1, TADA2A, SLC35G2, CLCN5, RBM24, TIRAP, RPS23, TRRAP, FHOD1, FOXG1, TIMM10, FAXC, RDH10, SEMA6A, AARS2, BAG3, MAPKBP1, FEZF1, ABHD12B, RNF113A, RPLP1, LRG1, SLC37A4, CRIPT, DOK2, ARHGAP45, ARHGEF17, HTR1A, ZNF800, TAPT1, IVD, OMD, UGGT1, SHOX2, CERT1, CLDN3, ADAMTSL1, VPS35, NUP214, FAM177A1, DHX58, SPTAN1, CUL4B, NEIL1, PDPK1, ARHGEF26, CYP24A1, CNOT12, GSK3B, MOB4, TMEM41B, SLC2A5, CLPX, C2, NEK1, DBF4, CHRD, CDC16, PPARGC1A, MLST8, STT3A, STRIP2, SLC29A1, PTPRG, SPATA7, ITCH, SEC22B, RPL35A, PHF6, LRR1, WDR25, BSPRY, SGPP2, MOGAT1, MEF2D, FYCO1, TP73, SAMD7, EVA1B, NRK, PIGF, ACAD8, ERLIN1, SMIM15, UBR1, HSBP1L1, TMX4, ABCD2, EXOSC2, SKAP2, GPRC5C, ARMH3, TMF1, NDUFS5, LCORL, NME1, NETO2, LHX2, KMT5A, TSPAN15, KCNJ1, CNTN1, CHAF1B, LYRM1, SLC9A2, NDRG3, MTM1, POLB, SEC61A2, HS3ST1, SELENOK, MAP1LC3A, RAP1GDS1, PPP2R2A, TMEM67, ST8SIA1, PPP2CA, CTNS, CMPK1, PAX5, CDK11B, FSCN1, STK32B, DLST, METTL21A, SPATA2, KLHDC8A, ACSF3, CDKN1B, SRD5A2, NDUFS4, SIMC1, TMEM168, ITK, RANBP2, PNPLA2, EPHA7, RHOC, NAIF1, CDCA4, GPSM2, DNAL4, MIOS, DCX, SEC31B, IDE, GEMIN6, M6PR, JAKMIP3, ABCA7, DARS2, TBX2, GAPDH, CCDC137, CCDC40, SLC26A11, TMEM167A, GLRX5, KLHL21, DDC, KXD1, ATP6V0A1, NTSR1, PTPN9, HMX3, DAPK1, NTRK2, ADCY1, SCRN2, METAP1D, FKTN, VDAC1, SLC38A7, VEZF1, RHPN2, TARDBP, DNASE1L3, TESK1, RPUSD1, RCHY1, ICMT, HELZ2, NPLOC4, EBP, ID1, BEAN1, RFTN1, STAG3, ODAD4, ATP5MC3, SRA1, RBM15, MGAT5, CNR1, ASTN1, KCNH7, GLI2, UBFD1, MAP3K13, MOSMO, P2RX4, PTCH2, CRTAC1, PRKAR1A, HPSE2, NAE1, SEMA3D, CDC6, BDH2, MCM8, MAP7D2, SMC5, GUCY1B1, ANKRD34C, IL22RA1, AURKA, CEP295, LSM1, PIK3IP1, CRH, PPP2R3A, SOX11, B4GALT4, SLC38A12, PRDM12, ZDHHC8, SLC6A6, SH3BGRL, MED24, SPEN, FSTL4, PCDH10, IL2RG, FEM1A, BSX, PNN, UBN1, PTPN11, SLC1A4, DHX36, RGS10, COPE, FABP5, TMEM86A, PHC1, STAG1, RIC1, PLEKHM3, CHD6, MFGE8, RILPL2, SPAG16, PEX12, DLX5, DUSP8, CDH3, PWWP2A, WNT5B, SLC25A20, ZMAT5, MED7, HAT1, MPV17, HIP1, GRTP1, NINL, KIAA1191, CDC45, PATL2, TMEM70, ISCU, RRM2, COX7A2L, RALGPS1, PCSK6, SEC22A, RB1, TOP2B, CCT6A, ZBED4, PDE11A, KIF20B, ATP6V0B, TEPSIN, COPS7A, RBM5, ATP5MF, PAMR1, DDX17, SGK2, GOT1, ZNF503, POLR2E, ECM2, MXD3, BOK, VPS13A, LURAP1, PPP2R3B, DEAF1, ZP3, ALX1, MIA3, C19orf44, CCDC27, NR3C1, EWSR1, CLINT1, TBC1D9B, SCARA5, AJM1, KIAA0319L, SRPRA, SLC16A2, REM1, NEK11, UBA7, TRIB2, KRIT1, GNPTG, PRDM10, PDPR, FOXL2, ABCF3, WNT4, SPATA20, AHR, TEC, MKRN2OS, TMEM61, PDXK, NISCH, SCAMP4, MRAS, YPEL1, PSMD9, FRMD1, MAFK, CPNE9, CCNI2, TTLL11, KRT19, MRPL18, MLPH, PFN3, RANBP1, DPH6, SCYL3, ZNF410, KDM1B, XRCC2, LSM10, NAV3, EPS15, PARD6A, MMACHC, ANPEP, NCK2, UGP2, CCR8, ZNF76, MRPL37, SAMD5, LHFPL2, DZANK1, SLX9, SLC67A1, SORCS3, TRAFD1, ALG5, TERF1, CHODL, CCNC, KRAS, MRPL14, HMBS, MAP4K5, COL6A1, EIF5A2, THOC2, DOCK4, SCP2, MEIS1, EIF4A2, SCYL2, STING1, WDR37, RMI1, GTPBP2, MGST1, CHFR, LDB3, SLC25A30, NIPSNAP2, GMPPA, COL25A1, LARGE1, FZD6, GBF1, ATG4C, PALB2, ALDOC, B2M, RPS15, ARHGAP12, BPHL, SINHCAF, TPGS2, FAXDC2, NLK, CCDC6, RANBP17, HDAC1, SNX24, TP53BP2, KIF5B, MAP1A, CREBL2, CHERP, KCNK5, OSR1, TOP3B, UBN2, NLRC5, AREG, UNC5A, PCDH1, SRGAP3, MAP7, ST6GALNAC4, KDM3A, FRMD5, RHO, NEXN, PNRC2, TPD52L2, SBF2, COQ8A, CORO2B, PDCL, SH2B3, NKAP, ST6GALNAC6, DNAJB12, GALNT13, FAM163A, DECR2, SIDT2, SLC24A4, MIGA2, SOCS1, CACNA2D1, GMDS, PRKAR2A, SMIM12, CISD1, CAT, C1orf174, ID2, RAB11FIP3, ZNF821, KIAA1143, NT5C3A, PLTP, ABCC4, MTERF2, RPL12, MVB12B, RAI1, ACYP1, EMID1, STX16, MLEC, ST3GAL3, FERMT1, BBOF1, NCKIPSD, API5, STAT3, APLNR, ANP32B, KYAT3, IFIH1, KCNIP4, PPP6R2, HOXD11, AP1S2, CDKN2B, ERC1, VPS13C, SCPEP1, POP5, SLC4A3, WDR31, SNRPE, RNF10, NECAP2, RIF1, ZHX2, CHP1, MED6, SYNPR, SESN1, TBC1D14, TICAM1, TMEM82, KIF4A, OLFML2B, C1orf53, CSF3, ALLC, GJD2, RCAN3, KCTD6, EFHD1, ZNF341, OXR1, RAB14, INSYN2A, SNAP91, STRADA, SYTL4, FGF14, TMPO, NMB, GOLGA7, NHERF1, NRP1, HMX2, IQCH, MED13L, RNF8, ARMH4, DNAJB11, SYTL3, MCC, GCNT4, FANCG, NR4A2, MSH4, MTMR8, IER5, EML4, NUMB, CCDC89, CACNA1H, METTL27, PTGS1, MIB1, TLCD3A, EFCAB12, KCNQ4, ADD3, CENATAC, RAD1, UBL3, LIG4, BRPF1, SLC60A1, ARHGAP26, RASSF3, RPL29, BCCIP, SPPL2B, PLA2G6, APC2, TNNT3, RNF34, JAG1, ENTPD7, GNA14, AKR1D1, ASIC5, MYLK, SPNS2, DCTN6, PLXNB1, FRY, SFPQ, NUP205, COL11A1, CSNK1D, ANKRD54, THRAP3, STIM1, WWTR1, COL1A2, RAB2A, CWC15, YIPF6, PROKR2, SKIL, HAUS8, ZIC2, SEC23IP, NSUN2, TIMM17A, SLC17A5, MLKL, FLII, HIVEP2, MOB1A, ACER1, RAB11FIP4, CDC25A, PCNA, LHCGR, MTG1, NMRK1, CCDC71L, RASA3, NRDC, WASF2, KCTD12, LIMD1, GPX7, PIGW, MICALL1, SASH3, TIAL1, SLC44A1, MED19, GAS1, UBE2D1, FAM53A, SRP14, SCRN3, MYF5, RD3L, PAFAH2, NOXA1, ACBD6, TAX1BP3, USP38, TBC1D22A, RCCD1, LRATD1, TBCK, NRXN1, PLOD1, BCR, CDK12, RPL21, TMEM150C, NAA38, SPPL3, BBS4, SYCP1, MIS18BP1, BEND4, SNUPN, UBXN2A, IFITM10, FZD7, TAB2, LAMP2, GINS1, RAB42, PHETA2, SIX6, GCC1, SLTM, MDM4, RPS8, KIF13A, SKIDA1, LYSMD2, HSD17B1, CFAP96, NHERF2, PLCB4, DSTYK, IHH, AIF1L, DHDDS, RAB33B, ST6GAL1, MACROH2A1, SMARCA5, ZDHHC14, LCK, GPR85, DEDD, PDZD7, DHX57, RILP, GOT2, GALNT12, LZTS2, CDC5L, HSPA14, HIBCH, BFSP2, PAX2, UQCRC1, TRPC6, CDCP1, KPNA6, SEMA3G, HNRNPA0, NOTCH1, VOPP1, CNOT11, STK38L, BCL2L1, TALDO1, ARID1B, VPS26A, ADAMTSL3, NHSL1, PTGR3, TLE4, TNIP2, SAP30, KLHL7, PTPN2, ST6GALNAC2, TOPORS, ATOSA, INTS14, MAGOH, HUNK, CARD8, PHB1, NEFL, CITED2, CHIC1, CDC14A, GTF2H4, PLA2G15, TEKT5, PHF5A, PPARA, EAF2, DKC1, ZFYVE21, MRE11, CHD9, KIFBP, GPR61, NUDCD3, STX7, TMCO6, PEX16, PSMD3, TBC1D31, SHMT1, CLIC3, GSC2, ADGRG5, ARFRP1, NPC2, GRPEL1, EEF2K, KCNG3, PRXL2C, MAP3K8, AFAP1L1, RBMS1, RILPL1, LRRC52, MED20, FOXE1, RPL10A, ADAT2, CNN2, BCL9, SLC2A3, MAPKAP1, NNT, MTUS1, OBI1, BZW2, PYGL, KCNA1, ELP4, IL10, STAR, NPBWR1, GSAP, FAM185A, DHCR7, SOSTDC1, RSBN1, FMN1, TUBD1, CYB561, POLQ, MAN1A1, EARS2, RRAD, DAP, SSBP2, NSMF, SUB1, FGF16, TTLL5, SHF, PPIA, RETREG2, INTU, JPT1, DCDC2, CNEP1R1, ATR, RAB28, CCNF, LDHB, TEX9, TSPAN3, CHRDL1, COIL, ABCB6, TMEM131, GGNBP2, IRX4, DPAGT1, LRRC46, NME2, ADAM9, OLIG3, PSMB1, MSS51, RNF103, CMTM8, EIF3B, KLHL27, MACO1, GLRX3, EMX2, CDS1, ENC1, CEP131, NUDT2, PACRGL, GPR12, UBIAD1, KCTD16, CCNT2, DESI1, IDS, RAD23B, EPHX2, CCNG1, SPOP, BTG2, PMPCB, AHSA1, DNAAF5, HEPH, GID4, RUFY1, PXYLP1, MAST2, CPN1, DLX6, ZC3HC1, NEDD4L, TMEM126A, SLC20A1, SLC35E1, MMP2, SLC35E3, PKD2L2, PGD, OVCA2, MBD4, MRM2, TGFBR2, CPLX3, RNLS, PDGFD, CEBPB, CA2, DNAJA3, CAMK2D, TTF1, ATP5MK, WDR33, PPEF2, CHST12, SNF8, R3HDM1, GPSM1, C6orf62, LMX1A, MLH3, EFNA5, RNF185, MYBBP1A, MKI67, RGS7BP, GALNT14, HLX, MRPL32, ATP6V0A2, KLHL18, PODXL2, ADAMTSL2, P3H1, DRC3, UBE2I, TPM3, KDELR2, NOL4L, CNTRL, DMRT3, RANBP3L, NUDT7, CCBE1, MAPKAPK3, NRN1, TNFRSF1A, TPPP, HOXD13, PDXDC1, ZBTB6, CNTN2, ZMYM4, CPAP, SCLY, RAD54L, WNK4, USE1, ATF7IP, ANAPC7, DGKE, MORN4, NFYB, DOLPP1, SNCB, EPS15L1, VASN, NUDT6, KRT222, GJC2, IRF6, RPL27A, NVL, BLM, NUP43, LANCL1, BMF, APOA5, CMIP, KCNQ5, MTFR1L, RFC1, MON1A, DENND10, ADORA1, FNDC3A, DCAF7, NME4, FAM43A, CTNND1, CLSPN, SGSH, SRPK2, SMURF2, CCDC126, MYH7B, STRIP1, CD99L2, MYO9B, KRT14, DOC2B, ETFRF1, UPK3B, KCNG1, HACD2, FUCA1, IFI27L2, SHC4, HHIP, ALG14, COX5A, GBGT1, SH3RF3, GATA6, CAPRIN1, RELL1, CDCP2, PGF, FST, UHRF2, RASAL1, PI4KA, CSTB, PHF20, PRKCZ, SRSF1, IDH3A, ELAC2, CRKL, TRUB2, NPTX1, NFKBIE, LHFPL4, ATAD1, IRX6, SACK1D, ENTPD5, TET3, IK, PIGB, ATP2B2, CELF1, CTSA, CROT, EIF4E1B, ECHDC3, MYO1E, NUDT5, HAND1, DCK, EOMES, ACVR1C, REXO4, HOXD10, BTK, OGA, RPL8, CYB5A, PEX3, GPRIN1, SMIM14, THBD, BTD, STK40, CRYBB1, SFRP4, SEMA6B, GAN, RORC, HPS1, BPNT1, OGG1, TMEM200C, UAP1, TVP23B, ITGB8, NUDT15, KDM8, EGR1, HIGD1A, BRAT1, ABI1, LRRC41, TEF, CASP7, NKAIN3, HMGCL, CAPRIN2, CRYBA4, HSPB2, EHMT1, CISD2, RIOX2, TRIM9, SYK, SET, MDH1, GET1, STEAP3, NME3, BSN, CHAF1A, CLIC6, NSUN5, NDUFAF2, TBC1D16, C22orf39, E2F4, PCNP, TLL1, MORN3, MRPL40, SLC29A4, YIPF4, HINFP, PHACTR2, FBXO28, ABCG4, IL18, DSEL, RAB8B, SPMIP4, AP3S2, ATP5F1C, ATAD2, FGF19, GAPVD1, AMT, TSC22D2, LRRC10, SGSM2, CREB3L2, YIPF3, MORN5, TMPRSS9, CDAN1, ATP23, BRCC3, PNISR, MNT, FARSB, ENOPH1, NAGA, PITHD1, CAVIN1, ST8SIA4, GDAP2, NARF, C19orf25, POLR2L, RPRD2, WDR47, KRT15, CLP1, ELOVL2, TBXT, FNBP1L, CYP2U1, SLC25A43, NOG, RBBP7, SOCS5, TSSK3, PALD1, S100A10, IMPDH2, VIP, ZC3H11A, PFKP, PPM1B, ELK4, UBA5, GRK5, BCOR, CIAPIN1, ALG8, CDH1, CEP95, AHI1, HNRNPR, TET1, SLC35F5, SOD2, PCDH9, DYRK2, UNKL, BARX1, SMAD6
